Paper: PMC11129334
Gene lists read by software from the paper's tables and supplementary files (Rummagene). Names were converted to human gene symbols, whatever the organism studied; row order is not kept.

Column: mmc1.xlsx-Supplementary_table_3-Unnamed_1; mmc1.xlsx-Supplementary_table_4-Unnamed_1
Genes (16): FBXW7, FANCM, WT1, ATM, PMS2, ERCC5, SMARCB1, SH2D1A, DICER1, NF1, PRKAR1A, TP53, MSH2, TSC1, RB1, POLE

Column: mmc2.pdf-28-HGNC_ID; mmc2.pdf-28-HGNC_symbol
Genes (61): BLM, DDB2, EZH2, ATM, FANCE, DIS3L2, CTLA4, CTR9, EPCAM, FANCA, AIP, DLST, BAP1, CEBPA, FANCL, CD70, BRCA2, BMPR1A, ERCC4, ALK, FANCC, CD27, FH, FANCM, FBXW7, BRCA1, FANCG, ERCC8, CEP57, FANCF, EGLN2, ELP1, ERCC6, CTC1, ERCC5, CDKN1C, EPAS1, GATA1, DKC1, ERCC1, FAAP100, ACD, DICER1, CDC73, A2ML1, FANCD2, FAS, APC, BRIP1, GATA2, CBL, ERCC2, ERCC3, BRAF, FANCB, FANCI, EGLN1, BUB1B, ABCB11, CREBBP, ETV6

Column: mmc2.pdf-29-HGNC_ID; mmc2.pdf-29-HGNC_symbol
Genes (61): PHOX2B, MSH6, MSH2, NHP2, RFWD3, MAPK1, MRAS, KIF1B, NF1, RAD51C, RPL23, MDH2, L2HGDH, IDUA, NF2, POLE, RAD51, NRAS, GPR161, RPL11, LIG4, PTEN, PARN, RIT1, NSD1, PRKAR1A, MAP2K1, RAF1, NBN, POLH, KRAS, RET, PIK3CA, RASA2, PTPN11, RB1, PALB2, GPC3, LZTR1, MAX, HRAS, RPL18, RPL15, PDGFRA, PAX5, HAVCR2, NAF1, MAP2K2, IKZF1, NOP10, PTCH1, MLH1, PPP1CB, ITK, KMT2D, POT1, MEN1, REST, RECQL4, MAD2L2, PMS2

Column: mmc2.pdf-30-HGNC_ID; mmc2.pdf-30-HGNC_symbol
Genes (61): RTEL1, RPS7, SDHA, RPS28, RRAS2, TRIM37, RPS27A, SMARCE1, SOS2, RPL5, TMEM127, TSC1, SETBP1, TSR2, WAS, STN1, SDHD, RPL9, TRIM28, SDHAF2, RPL31, SOS1, SAMD9, RUNX1, SDHC, RPS5, TRIP13, SH2D1A, SMARCB1, WRN, RRAS, RPL35, RPL36, RPS24, RPL26, RPL35A, TP53, SUFU, SBDS, RPS27, RPS29, RPS19, SLX4, RPL27, TERT, RPS15A, STK11, RPS26, WRAP53, VHL, SDHB, RPS15, RPS17, SAMD9L, UBE2T, TSC2, TINF2, SMAD4, SMARCA4, RPS10, SHOC2
